Paper: PMC11167088
Gene lists read by software from the paper's tables and supplementary files (Rummagene). Names were converted to human gene symbols, whatever the organism studied; row order is not kept.

Column: Table_2.xlsx-Aurora_panel_1-Target
Genes (20): SELL, IL7R, CD4, ITGAE, CD14, TNFRSF4, CXCR5, CD8A, CCR5, CD28, CCR2, CCR7, CD38, NCAM1, CCR4, CXCR3, CD19, TIGIT, ICOS, CCR6
